Paper: PMC12364954
Source: Rummagene, which extracts columns of genes from supplementary tables. Genes are given as human symbols even where the study used another organism, and not in the table's order.

Column: Table6.xlsx-Prediction_of_cis_targets-Symbol
Genes (11): ABCA5, CYP11A1, RORB, ST6GALNAC2, ST8SIA2, DHRS3, KCNH5, SRCIN1, TNNC1, SPINK4, SCD

Column: Table6.xlsx-Prediction_of_trans_targets-Symbol
Genes (958): FDX1, HR, B4GALNT3, MSX1, PCDH8, LSM14B, CCL4, TRIB2, H6PD, TAB1, LHX4, MMEL1, KCNAB1, POFUT3, KCNH4, SHANK2, MAFA, PLEKHA6, C6orf132, HHIPL2, EPB41L3, WDR72, SLC18A3, SGK2, TNFRSF6B, CBLN1, PIP5K1B, MYO16, RBP7, PHOSPHO1, TRIM2, CRHBP, SPTBN1, S100A4, CHST1, RALGPS2, TRIM36, SCN3B, GAA, EIF4ENIF1, DPF3, PLIN3, RNF157, ADAM19, ADAMTS1, CENPM, FGF8, SUV39H1, GDPD2, TMEM130, PHF13, TRPC3, TMEM132D, TYRP1, ABCA4, DAB2, ACTC1, CYP2J2, NEFL, JAM2, RGS7BP, ZSWIM1, RUBCNL, TRPA1, STYXL2, LRRTM1, HRH1, CDO1, VRTN, AP1S3, FAM234A, MATN3, SINHCAF, ZFYVE26, PPM1H, MYORG, H2AX, ABCB9, OPN3, SOX9, SHISA9, SLC16A6, PTPRR, ZP3, GLB1L2, LRP4, IRF6, DGAT2, B3GAT2, HAO2, MPZL3, MAN2A2, HEBP2, ZBBX, SLC37A2, CABP7, C1orf53, FGG, USH2A, MFSD2B, FAM163B, SLC5A7, HEPH, PLA2G3, CSNK1G1, UBN2, ATP5ME, ESRP2, FADS6, KCNH2, FIRRM, TUT7, KLHDC8B, FRMD5, TGIF1, COQ10B, SETD9, PIK3IP1, HECW1, KRTCAP3, ADD2, TPM2, TNMD, METRNL, STK35, TMEM243, APCDD1, TSPAN1, TAF4B, ZP2, CYP26B1, SCX, LLGL1, RFWD3, PDK4, S100A10, APOA4, UBAP2, BHLHE23, ERBB4, GRIN2B, TESC, SLC6A2, ACOT1, B4GALT4, TRIM71, SMAP2, SORL1, TRB, CYP11A1, KCNMB1, TERT, SMOC1, DZANK1, NPY, HOMER2, HOXB4, COQ8A, CHD7, PHACTR1, MIMS1, CBLN3, LIN7A, PEX11G, NWD2, IL10RA, GAP43, ARRDC4, NGFR, PLAU, ZBTB7C, ITGB8, ZRANB3, WNT6, TM7SF3, CSRP2, RPL22, GPR12, SGK1, SNX5, SFRP2, CYTL1, RASD1, MARVELD3, LAPTM4B, OTUD7A, TLL1, ACTG2, DUSP5, TAGLN2, RFX2, HOOK1, TLCD5, RALY, POU2F1, AGTPBP1, ADAMTS17, SYT1, RPL21, RORB, ADAMTSL2, OGDHL, SLC22A31, HECTD2, GREM2, SLC5A5, RFX7, ZNF804B, ELAVL2, KDM7A, SLC2A9, AQP3, TMCC3, KIF18B, PDK2, COL9A3, PATZ1, TRPM3, CAMSAP1, TSPAN7, CSMD2, AMN, KHDRBS2, NELL1, POLQ, PRDM2, SPINK4, GRPR, H2AJ, CCNJL, VASH2, FANCE, KCNK17, RFLNA, ROPN1L, GEM, CABLES1, WIF1, ST6GALNAC1, DCBLD1, SDF2, TNNC1, MCM9, CCNA1, STEAP1, SATB1, C12orf75, ZAR1L, RNF152, GJD2, SEMA4B, LMOD1, INHA, FIGNL2, VWA2, HOXB8, ARID3B, MYOZ1, SOWAHA, TDRD6, SAG, LIF, SLC16A9, NADK2, CD8B2, ELMOD1, TPM1, ATOSA, RPL35A, CSRP1, FAM131A, FAT2, THBS4, PRKAG3, CFAP69, MAML3, DOK6, XK, RAMP2, APLN, MGAT4D, SERTM1, CAPRIN2, CGREF1, PLA2G15, ASAP1, RESF1, FGF11, PXYLP1, OLFML3, TRIM41, VAMP7, TMEM184A, KCNN1, SCG2, CEL, BAIAP2L2, GRB14, EDN2, TMPRSS2, PAPOLG, PLAC8, SLC7A4, GPR137C, ZDHHC18, ARHGEF3, STK38L, RCAN2, BBS5, RPL17, INCENP, SLC15A5, AADAC, SLC30A2, KIF6, LGI2, COX7A2, TRIB1, UBE2QL1, MIEF2, ACTR5, KDF1, SYT15, ILDR1, SOX8, TCFL5, GATA4, MTFR2, NR5A2, MCF2L, PLAG1, GRIP1, CADPS, COXFA4, RASL11A, STBD1, ALG13, TAT, DOK4, MCOLN2, CDC25A, PGAP3, RRAD, LRRN4, ZNF831, GRK5, MSI1, ADAM12, GLT1D1, EML5, NEIL2, SLC19A3, TAF1C, KCNK12, LINGO2, TBC1D14, PTPN3, SLC39A12, FNDC4, ONECUT3, INSR, USP35, RBPJL, SLC19A2, RBP3, PPP1R3C, PIWIL1, THY1, CAPN6, MOS, ABCC8, CNDP1, FABP5, OSBPL1A, SPINK7, MCC, CDH1, TBXT, P3H2, AGGF1, SLBP, RALGAPA2, FOXO1, IGF2BP2, EPCAM, S100A6, CKS2, GRIA2, RGCC, NPC2, BACH2, C3orf52, PCGF5, KCNK15, TMEM108, PSPH, BPGM, SEMA4D, LZTS1, ANXA2, HHIP, VAT1L, SYT17, SPTSSB, INSC, MUTYH, SLC6A17, NPR3, LEPR, TRIM63, SLC16A3, NTMT2, RPS21, KRT6A, MBP, PIK3AP1, PIAS4, KCNH5, NEXN, HEY2, TLL2, MBLAC2, TSPAN10, WT1, HECTD4, FIBIN, C2CD4C, ATOH8, KSR2, KCNH1, PTPN20, NPTX2, HSPB7, RASSF6, UBAP1, LBX2, FDXACB1, KCNT1, HES4, IGFBP5, CEP192, DBF4B, NMNAT3, SGSM3, SLC13A5, BMP15, CNMD, PELI3, CACNA2D2, S100A11, NPC1, TAF1B, SPAG1, PDZK1IP1, ATP8A2, MAB21L4, DLGAP1, SESN2, MYOM1, STAR, C11orf87, PLXNC1, COLGALT2, SLC36A1, LRMDA, OPRL1, SPDYA, SLC44A5, ARHGAP12, ADRA2A, FN3K, ANGPTL1, MYBL1, BMF, RPS28, CASTOR1, KDM5B, ANKRD17, CPSF4L, SLC15A1, EFHC2, CCSER2, LMBRD1, EPS8, GLP1R, DNAJC13, CCNO, SLC2A14, ATOX1, ANKRD22, TAC1, CALHM4, ESRRB, HOXA10, PTGS2, MED8, GALNT5, KCNG3, MYL4, ARMH4, COL8A1, TMEM116, ZAR1, NEDD4, SPTBN2, TDRKH, EDN1, TMEM163, PKP2, PIP4P2, SHTN1, STAG3, TH, PLA2G6, RGS9, MAP6, OCLN, RAB19, TOPAZ1, CA9, RPL22L1, CRIP1, TGS1, HOOK2, CBX4, LRP2, SAA2, B3GNT2, NCALD, DAPK2, ARG2, LOXL1, GPAT2, EDA, CAPN8, MALL, MYO10, SGIP1, PLAC9, FAM180B, NDNF, STRA6, SPECC1, DOCK3, STC1, ANGPTL5, RPL29, CUX2, LGI1, PDE4DIP, PCSK2, PCOLCE2, FOXN2, GRIN2C, VPS13D, SELENOO, KCNK2, TRAK1, HBEGF, DSCAM, BEND4, SCRN1, TMEM72, PITPNM2, PLEKHG4, TECTA, LNPK, VSTM2B, RGS20, YTHDC2, HSPB1, PIK3C2A, TRPC5, MADD, UGT8, MARCKSL1, MAP3K21, GDF9, DIP2C, TENT5C, MYCL, PKD2L2, ARHGDIG, SLITRK4, SCD5, FDFT1, INPP5J, DHTKD1, FMNL2, CRB1, SLC66A1, EXD1, TLE1, ZNF536, PLCG1, PLA2G10, CDH2, BTC, RNF38, PODXL2, SRCIN1, DPP10, CYP24A1, PANX1, GSTT1, PLEKHG1, DUSP26, FST, BRDT, VEPH1, TENM2, RNF111, WEE2, RAP2A, CD24, CBX7, ARHGAP24, PRAG1, CARTPT, LRRC10, OSBPL3, EGLN3, PLK3, SHC4, MNX1, FAM117A, CPXM2, TMEM8B, LHFPL3, DRGX, TPTE2, KATNB1, RBPJ, P2RX2, CA10, KCNF1, PRKCH, RACGAP1, SLC17A9, GABRP, ABL2, ARPC5L, ENHO, RAB6A, PLCL1, EOMES, LPAR3, UMOD, CA7, NFXL1, FGF19, STARD4, TBC1D9, NKX6-2, DGKQ, SULT2B1, SFRP4, GCNT1, SFI1, RYBP, TOX2, CXCR4, ALB, ELAVL4, BEND7, STIL, TMEM171, ABCA13, NCOA2, RNF128, FGD4, ZP4, IFITM3, ADGRG2, MYL9, TP73, MMP1, ST8SIA2, VAC14, POU3F1, MAPKAPK3, PLA2G4F, STARD5, ULK1, CFAP221, TNFSF11, MET, SLC22A3, HPD, HS3ST3B1, CPEB4, FA2H, SERPINA1, ID1, SYN2, KCNMB4, METTL5, CPB1, LAMP5, BTBD3, C1QTNF4, ABLIM2, ABCB1, DSP, KIAA1549L, MAPK8, MBOAT2, CASZ1, MT-ND6, IGFBP1, TGFA, PCMTD2, SRXN1, SOS2, DHRS3, SH3BGRL2, MAEL, WIPF3, RBM38, BTBD6, MYO1H, LYPD1, ELOVL6, SEC61G, SYNDIG1L, RUNX2, FYB2, CCNB1, MAP7, LCAT, ANGPTL4, PTGFR, PPEF1, C17orf58, OLFM2, DNAJC5, DSCC1, NR4A2, C14orf39, SLC38A11, BATF3, STIMATE, MC5R, BLVRA, SYTL5, FKBP7, PLCH1, BTG4, ZNF827, GATA5, ASB13, PFDN1, BATF, TDRD15, PGBD5, RPL38, CDK13, NARF, CCDC77, DBX2, MGAT3, ESM1, PARP14, INPP5F, DENND5B, CHGB, ATP5MF, SLC38A12, DNAAF8, CNN2, WIPF1, SGPP1, NBEAL2, LIPG, VLDLR, DACH1, H1-8, PPP2R3B, SLC35G1, KLF15, GPT2, PPP2R5E, STAC, ZNF385C, SLC29A4, CCDC82, CACNB2, FREM1, RAB11FIP4, SLCO4C1, PCDHB8, KIF20A, FSTL4, CNN1, TRIM35, RGS11, SH3YL1, SRMS, CORO2A, SP9, AGBL5, ST6GAL2, TADA1, TRIM24, SLC22A4, SALL4, MFAP5, SYPL1, ECRG4, ABCA5, SIDT1, SH3GL3, MAML2, IMPG2, MEIG1, CDCP1, ARHGAP40, DNM1, KRT16, TRAF4, GALC, STK17A, PLCL2, PGF, BIRC7, RET, IGF2R, SNX22, NEUROD1, BMPR1B, AOAH, MYL2, PPP1R3B, ABCA1, TMEM86A, DUSP4, NDRG1, MPO, B3GNT7, TOX3, DAZL, SH3TC1, SLC25A42, GRTP1, OPRM1, TMEM120B, PGM2L1, BAIAP2L1, CNOT6L, CLDN23, ZBTB32, KPNA7, CUBN, FOXP4, AKR1D1, AMH, KLHL8, GCNT2, KIAA0319, DENND2D, RGS16, GCNT3, ARHGAP44, ZNF385B, FBN2, ACTA2, ZSWIM6, SUCO, GNS, HPF1, VOPP1, SFT2D2, ARK2N, DNAJC6, CRYBG1, TFAP2C, SV2A, FRMPD4, CHURC1, FOXN1, SDC4, RAB32, IL1RAPL2, TTLL4, RAVER2, BEND2, CLTCL1, CLK3, TDRD5, CCNJ, CRYM, SERINC4, TBX20, LPL, RANBP3L, CYP3A4, MPZL2, TAGLN, PRDM16, ESRP1, TUBB3, DCLK1, NEMP1, MYLK, RDH12, ENPP1, CLTRN, AK4, ST6GALNAC2, ORC5, MAP1B, PPP1R1A, MACROH2A2, ARL8B, ST3GAL1, MYL6, NKAIN2, SSH2, ENPP4, PHGDH, MAP1LC3C, AKAP1, SFN, PPP2R2C, TDRD1, KCNIP1, PTBP3, TWIST1, CEP85, USP43, RHOBTB3, C1QTNF3, GPD1L, RASGEF1A, FGF20, FBXL2, SCD, CDHR1, TTPA, MIA2, DRP2, MIMS2, RBM24, AP2B1, LHX8, RETREG1, FRMD4A, IGSF11, IL13RA1, SLAIN1, ABRAXAS2, ALDOB, TVP23A, STXBP5L, CLDN1, SLN, CD200R1, DBNDD2

Column: Table4.xlsx-mRNA-Symbol
Genes (964): ADRA2A, FABP5, CCNA1, RGS11, CBX7, ABL2, DOK4, MAP7, GNS, P3H2, ACOT1, ECRG4, ABCB1, SYT15, SGIP1, SUV39H1, RFLNA, PHGDH, DNAJC6, ORC5, SLC19A2, ANKRD17, PLA2G6, SLC37A2, BBS5, IL10RA, MYO16, RACGAP1, S100A6, IFITM3, ATP5MF, IGF2R, ASB13, ATOH8, CDCP1, CCSER2, RPL22L1, TRIB1, STEAP1, MBP, SNX22, HBEGF, PHF13, MC5R, MCM9, B3GNT7, RUBCNL, ZAR1L, PARP14, MYOZ1, GPT2, CA9, KCNN1, RAB19, CEP192, C2CD4C, CPB1, TRIM71, HPD, WT1, CDK13, NCALD, TOX2, C12orf75, ELMOD1, KCNK12, LBX2, MSX1, RPL29, VPS13D, LIN7A, TRPC3, BLVRA, FOXN2, FANCE, FIBIN, PEX11G, LLGL1, CYP11A1, ADAMTS17, KCNT1, ST6GALNAC2, SRCIN1, ZBBX, SFRP2, IGSF11, DIP2C, GPAT2, FBN2, SCN3B, MFAP5, SATB1, MAFA, TGIF1, ABCB9, WEE2, EPS8, MAP3K21, MCOLN2, MARCKSL1, PELI3, STK17A, SDF2, SPAG1, PKP2, BHLHE23, NEDD4, EIF4ENIF1, SPTBN1, RORB, EDN1, B3GAT2, H1-8, PLK3, RAVER2, CCNB1, PLIN3, BAIAP2L2, ASB2, TPM1, RESF1, FOXO1, HEBP2, RAMP2, STAR, LAPTM4B, TAGLN, NPTX2, TAF1C, KLHDC8B, SLAIN1, RPL38, POU3F1, CPXM2, LGI1, LRMDA, STARD4, TMEM171, DRGX, PANX1, ADAMTSL2, PLEKHG1, TH, CD8B2, FAT2, RBPJ, TLE1, TVP23A, RGS16, ST6GALNAC1, NFXL1, A2ML1, SLC16A3, HOOK1, TRPC5, FGD4, ARRDC4, SULT2B1, SPINK4, HOMER2, SLC30A2, SALL4, OTUD7A, SYN2, RALGPS2, FKBP7, AADAC, SELENOO, TENT5C, SLC6A2, INPP5F, GCNT1, ANKRD22, RCAN2, POFUT3, DNAAF8, PLCG1, CEL, CYP24A1, TAC1, PPP2R3B, KCNK15, DPF3, MIA2, ZRANB3, GRPR, BCL2L15, ABCA13, CCDC77, SLC36A1, FAM131A, SLITRK4, TTPA, DZANK1, OSBPL1A, ARL8B, DCBLD1, ADD2, NPY, PLA2G4F, STAC, SLC16A6, ITGB8, KCNMB4, CNDP1, AMH, USP43, LY6E, NCOA2, INCENP, TSPAN7, LRRC10, TDRKH, CARTPT, TMEM132D, MAP1B, PCDHB8, AP1S3, FGF11, GDF9, MPZL2, FNDC4, NDRG1, TRIB2, FGG, GLP1R, GRK5, NKX6-2, SLC39A12, IGFBP1, CRB1, KDF1, KIF20A, UBE2QL1, EPCAM, NBEAL2, LZTS1, FADS6, SCX, TRIM35, DGAT2, SLC2A9, CDO1, SLCO4C1, RASD1, FRMD5, OPRL1, ALB, VOPP1, METRNL, MET, FIGNL2, TMEM163, LHFPL3, STIL, ZNF385C, ELOVL6, TMEM184A, VAC14, LHX4, ABCA1, SHC4, CNN2, ANGPTL5, IGFBP5, CD200R1, NGFR, SPECC1, DOCK3, TRPM3, PIP4P2, ESRP2, ZP2, MED8, MYL9, POLQ, SLC18A3, RANBP3L, AKAP1, RRAD, NKAIN2, ATOX1, FN3K, COL9A3, INPP5J, C6orf132, CORO2A, CGREF1, HOOK2, SYT1, PLCH1, SV2A, TMEM8B, PPP1R1A, AKR1D1, CDH2, PLA2G3, KCNIP1, LNPK, RBP7, ARHGDIG, LCAT, CCL4, ELAVL4, KPNA7, TRB, CASZ1, DCLK1, TPTE2, JAM2, SGPP1, CFAP221, CYP26B1, CSRP1, RBP3, TUBB3, SLC7A4, RFWD3, KIAA1549L, TBX20, MAPKAPK3, HS3ST3B1, PHACTR1, IGF2BP2, ANXA2, MEIG1, LIF, METTL5, PSPH, RGS20, CBLN3, CDH1, SOX8, SEC61G, STC1, RETREG1, ARG2, MGAT3, SPDYA, MAEL, SRXN1, ADAM19, CHGB, GAA, PRAG1, PODXL2, GALNT5, CCDC82, MMP1, GABRP, MAPK8, KCNH4, PPEF1, SHTN1, PTPN20, B4GALNT3, CABLES1, IL13RA1, PDK2, BMPR1B, MCC, INSR, MMEL1, CHURC1, P2RX2, KDM5B, PGAP3, EPB41L3, MAML3, CCNJ, STIMATE, ADAM12, AP2B1, GCNT3, ONECUT3, PHOSPHO1, LRP2, ACTR5, SLC17A9, MIMS1, PIK3C2A, ZNF831, CABP7, PLAU, CAPN6, ID1, ATP8A2, RFX2, PDK4, FAM180B, KRT6A, DSCC1, FYB2, LMBRD1, WIPF3, HES4, STBD1, TWIST1, VASH2, ADGRG2, NR4A2, CA7, MYL2, BEND7, PIP5K1B, TMEM120B, RBPJL, TAF4B, NEFL, CAMSAP1, CALHM4, H2AX, CLTRN, ELAVL2, STYXL2, PLCL2, TLL2, DGKQ, GEM, AOAH, C3orf52, LPL, FAM234A, CPEB4, SLC15A1, APOA4, MYORG, ALG13, PKD2L2, SORL1, CADPS, FDFT1, ANGPTL1, SFT2D2, KCNH5, SLN, STRA6, B4GALT4, OGDHL, CNOT6L, RALGAPA2, KRT16, WIF1, BTBD6, TMPRSS2, TMEM86A, SHISA9, ARHGAP44, LRP4, PLAC8, MYL6, OPN3, FAM163B, GLT1D1, KDM7A, BATF, CENPM, MT-ND6, BPGM, ABRAXAS2, MACROH2A2, FIRRM, TOX3, BACH2, SAG, KCNMB1, CYTL1, TNMD, UMOD, STXBP5L, GRIP1, RGS9, SYT17, SINHCAF, SCD5, GRIA2, RNF38, RGS7BP, USP35, TYRP1, TFAP2C, KCNF1, KCNH1, ST6GAL2, FBXL2, MUTYH, RHOBTB3, SGK1, CACNA2D2, FOXP4, SLC25A42, DBNDD2, DUSP4, SPINK7, DRP2, MAP6, CKS2, SYTL5, SRMS, LMOD1, OCLN, BEND4, ILDR1, VEPH1, RPS28, MAML2, PCSK2, RDH12, RAB32, TLL1, NDNF, NPC1, COX7A2, ATOSA, DNAJC13, ZBTB32, GRB14, EFHC2, SLC44A5, EDA, PIK3IP1, HEY2, ASAP1, RPS21, KIF6, SLC5A5, MBOAT2, COLGALT2, EXD1, PTGFR, SERINC4, HOXA10, BRDT, DAB2, TNFAIP6, UBN2, BAIAP2L1, GALC, LSM14B, C1QTNF3, KCNAB1, PTPN3, UGT8, VAMP7, RNF111, ST3GAL1, C11orf87, SOWAHA, CEP85, SDC4, MAP1LC3C, ALDOB, LYPD1, KSR2, SLC22A3, RALY, ULK1, EDN2, TOPAZ1, TAF1B, IRF6, PITPNM2, RYBP, BMF, EGLN3, MGAT4D, XK, OPRM1, CAPRIN2, APLN, HECW1, DNM1, EML5, TRAF4, COXFA4, RBM38, WIPF1, DAZL, SCG2, TAGLN2, ZDHHC18, PTGS2, RPL21, CAPN8, ZSWIM6, GRTP1, NPC2, DBX2, BMP15, LGI2, TAT, LPAR3, CD24, PLEKHA6, TERT, TRAK1, MIMS2, MNX1, NTMT2, RNF152, DSP, LEPR, ZNF804B, SMAP2, CSMD2, FSTL4, CBLN1, RPL17, OSBPL3, ZNF827, PLAC9, ARPC5L, TBC1D14, STARD5, PPP2R2C, PPP1R3B, SSH2, RGCC, RASGEF1A, CUX2, LRRTM1, CDHR1, CFAP69, TRIM36, DOK6, PFDN1, KCNG3, PXYLP1, ENPP4, VAT1L, S100A10, NARF, SLC38A11, CDC25A, FA2H, PCOLCE2, CCNO, CLTCL1, PLCL1, DUSP5, ESRP1, TRIM2, POU2F1, HHIPL2, NR5A2, C14orf39, MAB21L4, CRHBP, KIAA0319, PIAS4, SESN2, MFSD2B, SGSM3, PIWIL1, TMEM108, SEMA4D, PPM1H, CSNK1G1, LOXL1, CPSF4L, KCNK2, FDX1, CACNB2, WNT6, TMEM130, DPP10, TDRD1, HR, HAO2, AMN, SH3GL3, TESC, TMCC3, ARID3B, AGTPBP1, HOXB8, TRIM63, DSCAM, HRH1, SUCO, FRMD4A, MAN2A2, PLA2G15, MYLK, ANGPTL4, ZSWIM1, GPR137C, SLC15A5, MTFR2, VLDLR, ERBB4, FAM117A, ESRRB, DACH1, ARK2N, SOS2, ZP3, NEUROD1, PRKCH, ENPP1, ARHGAP12, RBM24, SLC22A31, TDRD5, YTHDC2, FREM1, PLAG1, PGF, TADA1, BEND2, PRKAG3, DAPK2, INSC, TM7SF3, PPP1R3C, ENHO, CLK3, RPL35A, KRTCAP3, DLGAP1, NEIL2, ZNF536, SLC5A7, SFRP4, SPTSSB, NADK2, GATA4, TBXT, SEMA4B, THBS4, DENND2D, MBLAC2, SLC16A9, SLC29A4, RPL22, VWA2, FMNL2, TRIM24, HPF1, SP9, SFN, COQ10B, AGGF1, GCNT2, TRPA1, PDZK1IP1, SIDT1, USH2A, RFX7, FOXN1, ROPN1L, GSTT1, ABCA4, MIEF2, DHTKD1, MYCL, H2AJ, RNF157, TAB1, ABCC8, RUNX2, NPR3, DHRS3, MYL4, MARVELD3, PCGF5, SCRN1, HEPH, H6PD, CLDN23, ATP5ME, HOXB4, ACTA2, CNN1, IMPG2, SLC66A1, SYNDIG1L, GPR12, TLCD5, PLXNC1, FGF20, BATF3, PGM2L1, CSRP2, SLC35G1, TSPAN1, APCDD1, TMEM72, MPO, KHDRBS2, TMEM116, PCMTD2, CRYM, LIPG, ZBTB7C, MYO1H, SH3YL1, FDXACB1, COL8A1, EOMES, OLFM2, GDPD2, MYOM1, SLBP, FGF8, PDE4DIP, MADD, MPZL3, KCNK17, ZFYVE26, RET, PLA2G10, RAB6A, SLC13A5, HHIP, TCFL5, SH3TC1, TTLL4, TDRD15, TSPAN10, TNNC1, KIF18B, TGS1, ACTG2, GRIN2B, ARMH4, SCD, BTG4, TGFA, C1orf53, TNFRSF6B, SYPL1, SLC6A17, SMOC1, SERTM1, SLC22A4, INHA, SAA2, S100A11, TDRD6, CYP3A4, RNF128, PGBD5, TP73, GRIN2C, PRDM2, NEXN, PCDH8, ARHGEF3, SERPINA1, UBAP1, RAP2A, CLDN1, ARHGAP24, DUSP26, SLC19A3, VRTN, MALL, TMEM243, AGBL5, CBX4, C17orf58, BTBD3, VSTM2B, TENM2, HSPB7, STK35, SGK2, AQP3, UBAP2, TBC1D9, CUBN, TUT7, WDR72, TECTA, MYBL1, GPD1L, STAG3, MOS, HECTD4, LRRN4, SETD9, DBF4B, ABLIM2, DENND5B, C1QTNF4, CYP2J2, PTPRR, RASSF6, AK4, ZNF385B, HSPB1, NEMP1, THY1, TRIM41, LHX8, NMNAT3, DMRT2, DNAJC5, SLC2A14, CASTOR1, MATN3, ZAR1, PATZ1, GREM2, PIK3AP1, B3GNT2, MYO10, OLFML3, GAP43, FRMPD4, CRYBG1, PAPOLG, CHD7, CRIP1, GATA5, CNMD, TPM2, PRDM16, SPTBN2, KCNH2, CCNJL, CXCR4, MSI1, COQ8A, CHST1, ADAMTS1, SNX5, ACTC1, CA10, S100A4, GJD2, PPP2R5E, NWD2, ARHGAP40, TNFSF11, SHANK2, SH3BGRL2, ZP4, PLEKHG4, SLC38A12, LAMP5, GLB1L2, NELL1, BIRC7, MCF2L, HECTD2, FGF19, SOX9, FST, KLF15, ESM1, RASL11A, KATNB1, RAB11FIP4, BTC, STK38L, LINGO2, ABCA5, KLHL8, SFI1, PTBP3, ST8SIA2, IL1RAPL2

Column: Table4.xlsx-circRNA-Symbol
Genes (219): ACADM, INTS1, PACRGL, PAPOLB, GULP1, DOCK1, DMBT1, ADGRF5, PTPRE, LAPTM4B, CXADR, LPCAT2, VAT1L, TM9SF3, IMMP1L, HSF2BP, CTNNBL1, ARB2A, ST3GAL6, STK24, SHB, EPHA3, KATNA1, FLNB, COL5A1, AFF2, PALS2, USP34, VWA8, GARNL3, NME7, DENND2A, ITGA8, ARHGAP8, KIFAP3, RPS6KC1, PPP3CA, PRIM2, WAPL, MBNL1, MARCHF7, ZNF462, ARPP21, ZSWIM6, WIZ, VPS26A, MIDN, MOB3B, ADAMTS17, AEBP1, PTK2, BCAS3, BACH2, DENND1A, EIF2B3, RAB6A, FOXK2, RAD51B, AFAP1L2, MAP1B, NAA16, MED12L, ARHGAP21, SCUBE2, PRDM16, OTUD7A, CRIM1, SAMD11, ATF7IP, STS, TOLLIP, MAP4, MKX, FAF1, ITFG1, KIAA1549, MTMR2, ATMIN, PPM1H, TMEM245, LMBRD1, PRR16, ZNF827, HTRA1, TTC17, TTBK1, PHACTR2, F5, TENM3, MFSD6, MED23, SPPL3, GLCCI1, PLXNC1, PXYLP1, ADAMTS9, STXBP5L, SLC9A7, RC3H1, DNAAF9, GXYLT1, ST8SIA4, ATP1B1, SMOC2, FGD6, HYCC1, RANBP3, DYSF, TSPAN5, PCNX2, CUL2, XYLT1, PCSK5, MAML3, EXOC6B, SHARPIN, BNC2, EHBP1, RELCH, PCMT1, NRF1, ALG12, RAMP3, ALMS1, STRN, THSD7A, SLC23A2, PPME1, IRF2, FGFR2, FBXO32, RB1, GSTA2, ADCY6, SLIT2, UBE3D, ABCC4, ADGRL3, PDZD2, RINT1, ETFA, POC1A, DCTN1, RLF, WT1, CCDC91, PRKAR1A, GALNT18, DISC1, SPEN, ROCK2, CWC15, DOCK5, FBN1, TRHDE, FBXW8, FAM171A1, ZNF276, MEF2A, PRPF39, SCMH1, NRP1, TNS3, CARHSP1, DENND2B, DOCK7, UBE2E2, MDN1, SLC4A3, MYO1E, SYNJ2BP, UBAP2, TUBGCP3, ILF3, UTP20, LRRC7, NAP1L1, PRPF18, RBM39, CPNE8, PPP4R3A, CLEC19A, PUM1, GRM7, TOX2, CDC20B, MAPK14, SLC25A44, MAPK11, ZBTB10, RNF150, ZNF536, HS2ST1, MAD1L1, KCNN3, RALGPS2, SUGT1, RNF217, GUK1, ELAVL2, DGKH, ESYT2, ADGRA1, DIAPH3, SOX5, YLPM1, SOS1, MCTP1, SPECC1L, PCYT2, LOXL2, COL15A1, F13A1, TMTC2, SLC25A13, ADAMTS6, PPARG, STYX, MAP4K5

Column: Table1.xlsx-Sheet1-Table_S1_Primers_used_for_qRT-PCR
Genes (32): LCAT, WIF1, STAR, CSRP2, FGF19, PIWIL1, ACTB, GRIN2B, ZP2, APCDD1, MYCL, TH, INHA, GDF9, FGF20, PLA2G3, ANXA2, TMEM72, FST, B3GAT2, PGF, LRP2, RGCC, CEL, CRIP1, CYP11A1, FGF8, VLDLR, EPCAM, AMH, NGFR, CCNA1

Column: Table10.xlsx-lncRNA-miRNA-mRNA_pairs-Symbol; Table10.xlsx-circRNA-miRNA-mRNA_pairs-Symbol
Genes (9): PLA2G3, INSR, GRIN2B, FGF19, SHC4, SOS2, FGF20, MET, TRB

Column: Table8.xlsx-Prediction_of_DE_miRNA_targets-Symbol
Genes (506): GATA5, APLN, ZNF385B, TENM2, GCNT2, EDN2, C3orf52, LMBRD1, FIBIN, CLTRN, MFAP5, SCD, NR4A2, MCC, PLK3, DNAJC6, PPP2R2C, SALL4, ORC5, DNAJC5, BAIAP2L2, SLC29A4, KCNAB1, SLC38A11, MYRIP, GPR137C, DBNDD2, SGK1, CARTPT, LAPTM4B, MARVELD3, ESM1, STRA6, GRPR, KHDRBS2, SELENOO, ZP4, CYTL1, KCNMB1, BATF, ABRAXAS2, DBX2, ADAMTSL2, FBXL2, LZTS1, MPZL2, WNT6, GJD2, FN3K, MSX1, SCD5, PTGFR, RNF128, BPGM, RAB11FIP4, UBAP1, MCOLN2, MSI1, PDK2, SLC15A5, EOMES, ACTR5, CAMSAP1, TENT5C, SYN2, GDPD2, CYP24A1, PLAU, GATA4, PTPN20, NARF, ST3GAL1, GAA, TNNC1, KCNMB4, KATNB1, ROPN1L, CBX4, TNFAIP6, HAO2, ECRG4, COL8A1, DUSP5, RRAD, MIMS2, C6orf132, ESRP2, RGS16, TP73, SLC36A1, TRIB2, TAF1B, B4GALT4, NEDD4, RNF152, PLAC9, KLF15, LHX8, DAB2, SFRP4, CNN1, TRB, PDK4, LYPD1, JAM2, CLDN1, CDC25A, BAIAP2L1, SDC4, RNF111, TBC1D14, B3GNT7, SPINK4, LRRTM1, ATOSA, CDO1, BBS5, CYP3A4, LCAT, SERPINA1, ALDOB, DUSP26, TMEM108, ENPP4, SLC38A12, MTFR2, BMP15, CFAP52, SP9, STK17A, AOAH, TH, CD200R1, ARRDC4, CNN2, IRF6, LRRN4, NPTX2, FGF19, CA10, RALGPS2, BMF, CRYM, AKAP1, TMEM243, CDH1, MEIG1, ANGPTL4, SERINC4, TMEM86A, TADA1, SLC2A14, KLHL8, SLC17A9, LIF, PIK3AP1, ELAVL4, OCLN, ARPC5L, TGIF1, PIP5K1B, PHACTR1, POU2F1, RANBP3L, TAGLN, MAEL, RFWD3, KIF18B, HOXA10, NCALD, TMEM130, SYT17, CNDP1, KIAA1549L, TUT7, AP1S3, SLC19A3, MACROH2A2, C12orf75, NEIL2, ITGB8, ANXA2, MATN3, GLP1R, NELL1, PARP14, ENPP1, ACTA2, STK35, MIMS1, WEE2, ZAR1L, SERTM1, FOXN2, ABLIM2, VRTN, RCAN2, SHC4, SNX22, VAC14, PTBP3, SOS2, SPTSSB, RAVER2, SMOC1, RAB19, ASB13, DSCC1, PCGF5, SH3BGRL2, PCMTD2, CCDC77, TUBB3, CLTCL1, PLEKHA6, SPDYA, ATOH8, SLC39A12, KCNK17, FGD4, PLAG1, LIN7A, PRKAG3, ARHGDIG, FKBP7, RBM24, BLVRA, ELMOD1, RPL35A, ST6GALNAC2, SLC15A1, AADAC, HSPB7, TSPAN1, RAB6A, TMEM120B, SRXN1, MYO1H, KCNT1, RASD1, FOXO1, RBM38, MPZL3, VLDLR, METRNL, GREM2, SLN, AMN, TRPM3, MBP, BTG4, KDM5B, RNF38, PLA2G3, TLCD5, CHD7, CDK13, IL10RA, GNS, NDNF, MAP6, SORL1, CDHR1, SUV39H1, SLC25A42, RFX2, PELI3, KCNF1, TWIST1, COQ8A, INSR, FGF20, SINHCAF, CD24, LAMP5, RGS20, DNAAF8, ZSWIM6, PHF13, PPP1R3B, CSRP1, MAP1B, NTMT2, FGG, PXYLP1, MYBL1, ZP3, SFT2D2, SLBP, CD8B2, SLC6A2, IGSF11, LPL, NKAIN2, RGS7BP, STAR, SEMA4D, USP43, RPS28, TDRD1, ADAM12, ST6GAL2, SUCO, AMH, MUTYH, MAPKAPK3, WT1, CCNJL, LRMDA, CBLN1, ZBTB32, CALHM4, ARHGAP44, FAM180B, UBAP2, RPS21, NEMP1, CHST1, MYLK, DNM1, GRTP1, CDH2, NR5A2, PHOSPHO1, APCDD1, MED8, KCNN1, RALY, ASB2, PODXL2, BTBD3, NEUROD1, BATF3, AK4, TAC1, SYPL1, KRT6A, ENHO, PLCL2, GLT1D1, CORO2A, TMCC3, DGAT2, LMOD1, SSH2, AQP3, CPSF4L, CRHBP, MAN2A2, SGK2, ST6GALNAC1, SCRN1, TM7SF3, LGI2, TBXT, STARD4, GEM, PPP1R3C, NBEAL2, SYNDIG1L, SLC16A3, CYP2J2, TSPAN7, GRIN2B, STBD1, MBLAC2, BEND7, TPM2, CRIP1, CHGB, DHRS3, FSTL4, FDXACB1, RORB, FIRRM, DPF3, ZSWIM1, KCNK15, VAMP7, ST8SIA2, GSTT1, ACTG2, PEX11G, PPP2R3B, CSNK1G1, RDH12, NPR3, MAPK8, SESN2, MGAT4D, MYO10, IGFBP1, SFRP2, OPRL1, PTGS2, SATB1, INPP5J, MALL, FDX1, FABP5, ARMH4, CGREF1, SLC16A9, SH3YL1, RAMP2, DUSP4, KCNK2, MYCL, GLB1L2, PIP4P2, PDZK1IP1, SMAP2, INHA, ANKRD22, CACNB2, ID1, CEP85, TMEM116, THY1, XK, LPAR3, PFDN1, MNX1, SYT1, BIRC7, TAF4B, HOOK2, STK38L, KLHDC8B, PLA2G10, ATP5MF, RPL21, CA9, GCNT1, CCNA1, MARCKSL1, KCNH1, WIF1, ZNF385C, PTPRR, AP2B1, ALG13, TMEM163, RAB32, CBLN3, CSRP2, MET, SPECC1, MBOAT2, TLE1, KIAA0319, CASZ1, BHLHE23, SAG, COXFA4, AGTPBP1, NMNAT3, EXD1, CENPM, PHGDH, MYL9, TAT, ARHGEF3, ARL8B, MGAT3, TNFRSF6B, MYO16, RAP2A, P3H2, THBS4, IL13RA1, SCX, RASGEF1A, NDRG1, UGT8, PRKCH, SGPP1, TRIM71, MAP7, LLGL1, SCN3B, C1QTNF3, C1orf53, CCNB1, MYL2, NPC2, TOX3, ACOT1, H2AX, STARD5, GRIA2, TPM1, EML5, HEBP2, SLC6A17, CNMD, TRIM63, PPEF1, FST, SEMA4B, FNDC4, SLC22A31, MCF2L, WIPF1, MIEF2, SHTN1
